Source: Rummagene, which extracts columns of genes from supplementary tables. Genes are given as human symbols even where the study used another organism, and not in the table's order.

Genes (11): CASR, FOXA2, GCM2, NKX2-1, NKX2-3, PAX1, PAX9, PTH, SOX17, SOX2, TBX1
Column: enm-2024-1989.nxml-Table_1-Full_gene_name

Paper: PMC11375298
